Paper: PMC9314400 (part 10 of 19)
Source: Rummagene, which extracts columns of genes from supplementary tables. Genes are given as human symbols even where the study used another organism, and not in the table's order.

Column: 41467_2022_31950_MOESM7_ESM.xlsx-FB_DMED_DEGs-Unnamed_0
Caption: Supplementary Dataset 4
Genes (580): ABCA6, ABL1, ABL2, ACKR3, ACTA2, ACTB, ACTG1, ACTG2, ADAMTS1, ADGRD1, ADH1B, ADIRF, ADM, AHNAK2, AKR1C2, AKR1C3, ALDH1A1, AMD1, AMOTL2, ANGPT1, ANGPTL2, ANK2, ANKRD35, ANXA4, APOD, ARF4, ARHGAP18, ARHGDIB, ARID5A, ARID5B, ARL4D, ASPN, ATF3, ATF4, ATP1A1, ATP1B3, ATP2B1, ATP5F1E, AXL, B4GALT1, BAG2, BAG3, BGN, BMAL1, BMPER, BRD2, BTG1, BTG2, BTG3, BZW1, C11orf24, C11orf96, C1QTNF7, C1S, CA3, CAB39L, CALD1, CALM1, CAMK2N1, CAV1, CCDC107, CCDC71L, CCDC8, CCDC85B, CCL2, CCN1, CCN2, CCND2, CCNL1, CD74, CD9, CDK2AP1, CDKN1A, CDV3, CEBPB, CEBPD, CFD, CFH, CFL1, CHD1, CHMP1B, CITED4, CLU, CNN1, COL14A1, COL1A1, COL1A2, COL3A1, COL5A3, COL6A3, COMMD6, COMP, COQ10B, CPE, CREB5, CREM, CRISPLD2, CRLF1, CRYAB, CSRNP1, CSRP1, CSRP2, CTHRC1, CTSH, CXCL2, CYCS, CYTL1, DDB2, DDIT3, DDX17, DDX21, DDX24, DDX3X, DDX3Y, DDX5, DEFB1, DES, DHRS3, DLX5, DNAJA1, DNAJB1, DNAJB4, DPT, DUSP1, DUSP5, DUSP6, DUSP8, DYNLL1, EBF1, ECM1, ECRG4, EFEMP1, EFNB2, EGR1, EGR2, EGR3, EIF1, EIF1B, EIF4A1, EIF4A3, EIF4G2, EIF5, EMP1, EMP3, ENPP1, EPS8, ERAP2, ERF, ERRFI1, ETF1, ETS2, EZR, F2R, F3, FAM133B, FAM53C, FAP, FAS, FAXDC2, FBLN2, FERMT2, FGF10, FGF7, FHL1, FIBIN, FILIP1L, FLNA, FMO2, FMOD, FOS, FOSB, FOSL2, FOXP1, FST, FSTL3, FUS, G0S2, GABARAPL1, GADD45A, GADD45B, GBP1, GEM, GFPT2, GGT5, GLIPR1, GNG11, GOLIM4, GPNMB, GPRC5A, GPX3, GRINA, GSN, GTF2B, H2AX, H2AZ1, H3-3B, HBEGF, HES1, HES4, HEY1, HIF1A, HIPK3, HLA-A, HLA-C, HLA-E, HNMT, HNRNPA0, HNRNPAB, HOXA10, HOXA13, HSD11B1, HSP90AA1, HSP90AB1, HSPA1A, HSPA1B, HSPA8, HSPB1, HSPB6, HSPB8, HSPH1, HTRA1, ICAM1, ID1, ID2, ID3, ID4, IER2, IER3, IER5, IER5L, IFI27L2, IFIT1, IFIT3, IFITM1, IFRD1, IGF1, IGF2, IGFBP4, IGFBP5, IGFBP7, IL32, IMP3, IRF1, IRX3, ISL1, ITGA5, ITGBL1, JDP2, JUN, JUNB, JUND, KANK2, KDM6B, KIF5B, KITLG, KLF10, KLF2, KLF4, KLF5, KLF6, KLF9, KLHL21, KPNA2, KRTCAP2, LAMA2, LDHA, LDLR, LEPR, LIMA1, LITAF, LMCD1, LMNA, LMO2, LMO3, LOXL1, LRP6, LRRFIP1, LTBP2, LUM, LY6E, MAF, MAFB, MAFF, MAP1LC3B, MAP4K4, MAPK1IP1L, MAPRE1, MARCKS, MARCKSL1, MAT2A, MCL1, MEDAG, MEOX1, METRNL, MGP, MIDN, MKNK2, MLF1, MMP23B, MRPS6, MT-ATP6, MT-CO2, MT-CO3, MT-CYB, MT-ND1, MT-ND2, MT-ND3, MT-ND4, MT-ND4L, MT-ND5, MT1A, MT1X, MT2A, MTUS1, MXRA5, MXRA7, MYADM, MYC, MYH11, MYL6, MYL9, MYLK, MYOC, NABP1, NAMPT, NCOA7, NDUFA13, NDUFB1, NECTIN2, NEU1, NEXN, NFE2L2, NFIB, NFIL3, NFIX, NFKBIA, NFKBIZ, NNMT, NOVA1, NPNT, NR1D2, NR2F2, NR4A1, NR4A2, NR4A3, NTRK2, NUDT4, NUFIP2, ODC1, OLFML2A, OSR1, OSR2, P4HA3, PALLD, PCDH18, PCOLCE2, PDE4DIP, PDGFRA, PDK4, PDLIM2, PDLIM3, PDZRN4, PEMT, PENK, PER1, PER2, PER3, PET100, PFDN5, PGF, PGM2L1, PHLDA1, PHLDA2, PHLDA3, PI16, PID1, PIK3R1, PIM1, PITPNC1, PLA2G2A, PLAUR, PLCG2, PLEKHA5, PLEKHF1, PLEKHO1, PLK2, PLK3, PLPP3, PNRC1, PNRC2, PPDPFL, PPP1R10, PPP1R12B, PPP1R14A, PPP1R15A, PPP1R15B, PPP2CB, PRRX1, PRSS23, PTGDS, PTGS2, PTMA, PTN, PXDC1, RAB11A, RAB13, RAB32, RARRES1, RASD1, RBBP6, RBM43, RBM8A, RBMS1, RCN3, RDH10, RGCC, RGS2, RGS3, RGS5, RHOB, RND3, ROMO1, RPL13A, RPL22, RPL26, RPL30, RPL32, RPL34, RPL35, RPL35A, RPL36, RPL36A, RPL36AL, RPL37, RPL37A, RPL38, RPL39, RPL41, RPRM, RPS10, RPS15A, RPS17, RPS19, RPS20, RPS21, RPS23, RPS24, RPS26, RPS27, RPS27L, RPS28, RPS29, RPS9, RRAD, RSL1D1, RSRP1, RTL8C, RTN4, RYBP, S100A10, S100A11, S100A13, S100A4, S100A6, SAP18, SASH1, SAT1, SBDS, SCARA5, SELENOK, SEMA4A, SERPINE1, SERTAD1, SFPQ, SFRP2, SGK1, SIRAL2, SIX1, SIX2, SLC19A2, SLC1A5, SLC25A37, SLC25A5, SLC2A3, SLC38A2, SLC40A1, SLC5A3, SLPI, SMARCA1, SMOC1, SMOC2, SOCS1, SOCS3, SOD2, SOD3, SPOCK1, SPOCK3, SPRY1, SPRY2, SPSB1, SPTSSA, SQSTM1, SRD5A2, SRF, SRSF3, SSPN, SSR3, ST3GAL4, STAT3, STOM, STX12, SULF1, SVEP1, SYNPO2, TAGLN, TAGLN2, TBX3, TCEAL9, TGM2, THBS1, THBS4, TIMP1, TIMP3, TIPARP, TLNRD1, TMEM258, TNFAIP6, TNFRSF12A, TNFSF10, TOB1, TOMM7, TOP1, TPM1, TPM2, TPM4, TRIB1, TSC22D2, TSHZ2, TSKU, TSPYL2, TUBA1A, TUBA1C, TUBB, TUBB2A, TUBB4B, TUBB6, UACA, UAP1, UBB, UBC, UBE2D3, UBE2S, UBL3, UGDH, UQCR11, UQCRB, VAMP5, VASN, VCL, VMP1, WBP4, WEE1, WFDC2, XBP1, YBX3, YWHAG, YWHAH, YWHAZ, ZBTB21, ZC3H12A, ZC3HAV1, ZFAND5, ZFHX4, ZFP36, ZFP36L1, ZFP36L2, ZNF331, ZNF503, ZNF704, ZYX

Column: 41467_2022_31950_MOESM7_ESM.xlsx-FB_non-DM_DEGs-Unnamed_0
Caption: Supplementary Dataset 4
Genes (650): ABLIM1, ACKR3, ACKR4, ACTA2, ACTB, ACTG2, ADAMTS1, ADGRL3, ADH1B, ADM, AEBP1, AHNAK, AHNAK2, AIF1L, AKAP12, AKAP9, AKIRIN1, AKR1C2, AKR1C3, AMD1, ANGPT2, ANXA2, ANXA4, AOC3, APOC1, APOE, AQP1, ARGLU1, ARHGAP20, ARHGAP28, ARHGDIB, ARID5B, ARPC1B, ARRDC3, ASPN, ASS1, ATF3, ATP1A2, ATP2B1, ATP5F1E, ATP6V0D1, B3GLCT, BASP1, BBLN, BBX, BCL6, BEX3, BEX4, BGN, BHLHE41, BLVRB, BMP4, BMPER, BRI3, BTG1, BTG2, BTG3, BZW1, C11orf96, C1QTNF1, C1QTNF7, CA3, CAB39L, CALD1, CAPG, CARHSP1, CAT, CAVIN1, CAVIN3, CBR3, CCDC71L, CCL14, CCL2, CCN1, CCN2, CCN5, CCNG2, CCNL1, CD248, CD276, CD34, CD79B, CD81, CD9, CDC42EP4, CDH13, CDKN1A, CEBPB, CEBPD, CES1, CFD, CFH, CFL2, CHMP1B, CHST2, CILP, CITED2, CLEC11A, CLIC1, CLTA, CMKLR1, CNN1, COL14A1, COL15A1, COL18A1, COL1A1, COL1A2, COL3A1, COL4A2, COL4A5, COL6A3, COMP, COPRS, CPE, CPM, CRABP2, CREB5, CRELD1, CRIM1, CRIP1, CRIP2, CRISPLD2, CRLF1, CSRNP1, CSRP1, CSRP2, CSTB, CTHRC1, CTSC, CTSH, CXCL12, CXXC5, CYBRD1, CYCS, CYGB, CYP1B1, DCXR, DDB2, DDIT3, DDX17, DDX21, DDX3X, DDX3Y, DDX5, DEFB1, DENND2B, DLX5, DNAJA1, DNAJB1, DNAJB4, DNASE1L3, DPT, DUSP1, DUSP6, DUSP8, DYNLL1, ECM1, ECRG4, EDIL3, EEA1, EEF1D, EFEMP1, EGLN3, EGR1, EGR2, EGR3, EIF1, EIF5, ELL2, ELN, EMP3, ENG, ENO1, ENPP1, ERRFI1, EVA1B, EZR, F10, F2R, F3, FAM133B, FAM53C, FAS, FBLN2, FBLN5, FBN1, FGF10, FGFR1, FIBIN, FILIP1L, FKBP5, FMOD, FN1, FOS, FOSB, FOSL2, FST, FTH1, FTL, GABARAPL1, GADD45A, GADD45B, GADD45G, GALNT15, GAS1, GAS6, GAS7, GATD3, GBP1, GBP2, GIMAP1, GIMAP7, GJA4, GLIPR1, GLT8D2, GLUL, GOLGA8A, GOLGA8B, GOLGB1, GPC4, GPNMB, GPX1, GPX4, GSTM3, GSTM5, H1-0, H3-3B, HAS2, HBA2, HBB, HCFC1R1, HES1, HEXIM1, HEY1, HLA-A, HLA-C, HLA-DMA, HLA-DPA1, HLA-DQA1, HLA-DQA2, HLA-DRA, HMCN2, HNRNPA0, HNRNPA2B1, HOOK1, HRCT1, HS3ST1, HSD11B1, HSD17B4, HSP90AB1, HSPA1B, HSPB6, HSPG2, HTRA1, ID2, ID3, IER2, IER3, IER5L, IFI6, IGF1, IGFBP2, IGFBP3, IGFBP4, IGFBP5, IGFBP6, IGFBP7, IGSF21, IL17D, INMT, INTS6, IRF1, IRF2BP2, ITGB5, ITGBL1, ITM2A, JDP2, JMJD1C, JUNB, JUND, KANK2, KCTD12, KERA, KLF10, KLF2, KLF4, KLF5, KLF6, KLF9, LAMA2, LAMB1, LAMB2, LAMC1, LDLR, LEPR, LGALS3, LGI4, LIFR, LMCD1, LMO2, LMOD1, LOX, LOXL1, LRP1, LRRC17, LRRC32, LRRN3, LTBP2, LTBP4, MAFB, MAFF, MAGED2, MAP1A, MAP1LC3B, MAP9, MAPK10, MARCKS, MARCKSL1, MCL1, MDK, MEIS2, MEOX1, MFAP5, MGLL, MGP, MIDEAS, MIDN, MINDY4, MLF1, MMP2, MMRN1, MPG, MRC2, MRPS6, MSX1, MT-ATP6, MT-CO1, MT-CO2, MT-CO3, MT-CYB, MT-ND1, MT-ND2, MT-ND3, MT-ND4, MT-ND4L, MT-ND5, MT1A, MT1E, MT1M, MT1X, MT2A, MXRA5, MYADM, MYC, MYH11, MYLK, MYOC, N4BP2L2, NACA, NAMPT, NAV3, NBN, NCOA7, NDRG2, NET1, NEXN, NFIL3, NFIX, NFKBIA, NFKBIZ, NKTR, NME4, NNMT, NOP53, NOVA1, NPC2, NPNT, NPR3, NR2F2, NR4A1, NR4A2, NR4A3, NUDT4, OLFML2A, OLFML2B, OMD, OSR2, PALLD, PAM, PARM1, PARVB, PCDH18, PCOLCE2, PDCD4, PDE8B, PDGFRB, PDK4, PDLIM2, PDLIM3, PEMT, PER1, PER2, PERP, PFDN5, PGF, PGM2L1, PGM5, PGRMC1, PHGDH, PHLDA1, PHLDA3, PI16, PID1, PIM1, PKDCC, PLA2G2A, PLEC, PLN, PLP2, PLPP3, PLSCR4, PLXDC2, PMEPA1, PNISR, PNRC1, PPDPF, PPDPFL, PPM1L, PPP1CB, PPP1R12B, PPP1R14A, PPP1R15A, PPP1R15B, PRELP, PRKAR1A, PRRX1, PRRX2, PSAP, PTCHD1, PTGDS, PTGER3, PTGES, PTGIR, PTGS2, PTN, PTPRS, PXDC1, PYCARD, RAB11FIP2, RAB13, RAB34, RACK1, RANBP3L, RARRES1, RASA4, RASD1, RBBP6, RBM3, RBM39, RBM8A, RBMS3, RERGL, RFLNB, RGCC, RGS2, RGS5, RHOB, RHOU, RNH1, ROBO4, RPL10, RPL11, RPL13, RPL14, RPL15, RPL18, RPL18A, RPL19, RPL26, RPL27, RPL3, RPL32, RPL34, RPL35, RPL35A, RPL36, RPL36AL, RPL37, RPL7A, RPLP1, RPRM, RPS11, RPS12, RPS14, RPS15A, RPS16, RPS18, RPS19, RPS2, RPS21, RPS24, RPS26, RPS27, RPS27L, RPS28, RPS4X, RPS6, RPS7, RPS9, RTL8C, S100A10, S100A11, S100A13, S100A16, S100A4, S100A6, SARAF, SASH1, SAT1, SAV1, SBDS, SC5D, SCUBE2, SELENBP1, SELENOP, SERPINE1, SERPINE2, SERPINF1, SERTAD1, SERTAD4, SFPQ, SFRP4, SH3BGRL3, SH3KBP1, SHOX2, SIM1, SIRAL2, SIX1, SLC19A2, SLC38A2, SLC3A2, SLPI, SMARCA1, SMOC1, SMYD4, SNX9, SOCS3, SOD2, SOD3, SON, SORBS2, SPARCL1, SPATS2L, SPOCK1, SPOCK3, SPON2, SPRY1, SPTBN1, SQSTM1, SRD5A2, SRF, SRPX, SSR3, STAT3, STC1, STOM, STX12, SULF1, SVEP1, SVIL, SYNE1, SYNPO2, SYT1, TAGLN, TCEAL2, TCEAL7, TCEAL9, TFPI, THBS1, THBS2, THBS4, THY1, TIMP1, TIMP2, TIPARP, TLE4, TLE5, TMEM100, TMEM176A, TMEM176B, TMEM37, TMSB10, TMSB4X, TNFRSF12A, TNFSF10, TNXB, TOMM7, TOP1, TOPORS, TPD52L1, TPM2, TPM4, TRA2B, TRAPPC2L, TRIB1, TRIM47, TRIM9, TSC22D1, TSC22D2, TSC22D3, TSHZ2, TSPAN3, TSPAN8, TSPO, TSPYL2, TUBA1A, TUBB, TXN, TXNDC16, TXNIP, TYMP, UAP1, UBA52, UBALD2, UBC, UBE2B, UBE2D3, UGCG, VAMP5, VCAM1, VCAN, VEGFA, VEGFB, VGLL4, VMP1, VWF, WEE1, XAF1, XBP1, YBX1, ZBED3, ZBTB16, ZBTB21, ZFAND5, ZFP36, ZFP36L1, ZFP36L2, ZNF503, ZNF704, ZYX

Column: 41467_2022_31950_MOESM7_ESM.xlsx-MAC_DMED_DEGs-Unnamed_0
Caption: Supplementary Dataset 4
Genes (1153): ABCA6, ABCC5, ABCD4, ABCF1, ABL2, ACAP2, ACP5, ACSL1, ACTA2, ACTB, ACTG1, ACTG2, ADAM17, ADAM28, ADAMTS1, ADAP2, ADGRE5, ADIRF, ADISSP, ADM, AFF4, AGFG1, AGO2, AGPAT4, AHNAK, AHR, AIF1, AIP, AKAP10, AKAP13, AKIRIN1, AKIRIN2, ALG13, ALOX5AP, AMD1, ANKRD13D, ANKRD28, ANKRD37, ANKRD44, ANP32A, ANP32B, ANTXR2, ANXA1, ANXA4, AP2S1, APEX1, APMAP, APOC1, APOD, APOL6, AREG, ARF4, ARF5, ARFGAP3, ARHGAP10, ARHGAP4, ARHGAP45, ARHGDIA, ARHGDIB, ARID5B, ARIH1, ARL14EP, ARL4A, ARL4C, ARL5B, ARL6IP5, ARL8B, ARMCX1, ARPC1B, ARPC3, ARPC4, ARRB2, ARRDC3, ATF3, ATF4, ATOX1, ATP13A3, ATP1A1, ATP1B3, ATP2A2, ATP2B1, ATP5F1A, ATP5F1E, ATP5MC2, ATP5ME, ATP5MF, ATP5MJ, ATP5MK, ATP5PO, ATP6AP2, ATP6V0E1, AZIN1, B2M, B3GNT5, B4GALT1, BAG3, BAZ1A, BCAR3, BCAS2, BCL2A1, BCL2L11, BCL3, BHLHE40, BIN1, BIRC3, BLNK, BLOC1S1, BLVRB, BNIP3L, BRI3, BRK1, BST2, BTAF1, BTF3, BTG1, BTG2, BTG3, BZW1, C11orf96, C5AR1, C5AR2, C9orf72, CACUL1, CALD1, CALHM6, CALM1, CAPG, CAPZA2, CAPZB, CARD16, CASP1, CAST, CAT, CAV1, CAVIN1, CBR1, CCDC112, CCDC186, CCDC50, CCL13, CCL2, CCL3, CCL3L3, CCL4, CCL4L2, CCL8, CCN1, CCN2, CCND1, CCNH, CCNL1, CCRL2, CD14, CD1C, CD209, CD33, CD36, CD37, CD4, CD44, CD55, CD74, CD83, CD93, CDC42EP3, CDC42SE1, CDKN1A, CDV3, CEBPA, CEBPB, CEBPD, CEMIP2, CEP170, CFH, CFLAR, CGAS, CHD1, CHD2, CHML, CHMP1B, CHRAC1, CHSY1, CIAO2A, CIRBP, CIRSR, CITED2, CKB, CKLF, CKS2, CLEC10A, CLEC12A, CLEC7A, CLK1, CLN8, CMKLR1, CMTM3, CMTM6, CNN1, CNPY2, CNPY3, COL14A1, COL1A1, COL1A2, COL3A1, COL6A3, COMMD6, COMP, COPA, COPS9, COQ10B, CORO1A, CORO1C, COTL1, COX5A, COX6B1, COX7C, COXFA4L3, CPEB4, CPM, CREB5, CREBL2, CREM, CRIP2, CRTAP, CRYAB, CRYL1, CSF1R, CSK, CSNK1A1, CSRNP1, CSRP1, CST3, CSTB, CTDNEP1, CTNNB1, CTSB, CTSC, CTSD, CTSH, CTSL, CTSS, CTTNBP2NL, CX3CR1, CXCL16, CXCL2, CXCL3, CXCL8, CYB5D1, CYBA, CYBB, CYCS, CYP1B1, CYRIA, CYRIB, CYSLTR1, CYSLTR2, CYTH4, DAB2, DAD1, DBI, DCN, DCP1A, DDIT4, DDX17, DDX18, DDX21, DDX24, DDX27, DDX3X, DDX3Y, DDX5, DENND4A, DES, DHRS3, DIPK2A, DNAJA1, DNAJB1, DNAJB4, DNAJB6, DNMT1, DNTTIP2, DOK2, DOT1L, DPP7, DPT, DRAM2, DSE, DST, DSTN, DUSP2, DUSP5, DYNC1H1, DYNLL1, ECRG4, EEF1D, EEIG2, EGFL7, EGR1, EGR2, EGR3, EHD1, EIF1, EIF2AK4, EIF3D, EIF3G, EIF3H, EIF3J, EIF4A1, EIF4A3, EIF4E, EIF4EBP1, EIF4G2, EIF5, ELF1, ELL2, ELOB, EMD, EML4, EMP1, EMP3, EPAS1, EPB41L3, ERAP2, ERF, ERN1, ERP29, ESYT2, ETF1, ETS2, ETV3, EVI2B, EVL, EZR, F13A1, FABP5, FAM107B, FAM177A1, FAM53C, FAU, FBXO34, FCER1A, FCER1G, FCGBP, FCGR2B, FCGR3A, FES, FEZ2, FGFR1, FGL2, FHL1, FILIP1L, FKBP1A, FKBP5, FLI1, FLNA, FNIP2, FOSB, FOSL1, FOSL2, FOXK2, FOXO1, FOXO3, FPR1, FPR3, FRZB, FTH1, FTL, FUCA1, FUOM, FXYD1, FXYD5, FYB1, G0S2, GABARAPL1, GADD45B, GADD45G, GAPT, GAS6, GASK1B, GBP3, GEM, GIMAP1, GIMAP4, GIMAP6, GIMAP7, GK, GLA, GLIPR2, GLMP, GLRX, GLS, GLUD1, GLUL, GMFG, GNA13, GNAI2, GNAI3, GNAS, GNPDA1, GOLGB1, GPATCH2, GPNMB, GPR183, GPR34, GPR65, GPSM3, GPX4, GRB2, GRN, GSN, GSTK1, GTF2B, GTF3A, GUCY1A1, GYPC, GZF1, H1-10, H3-3A, H3-3B, HAPSTR1, HBA2, HBB, HBEGF, HCST, HEBP1, HECA, HELZ, HERPUD1, HES1, HES4, HEXIM1, HGSNAT, HHEX, HIC1, HIF1A, HIPK1, HIPK3, HIVEP1, HLA-A, HLA-C, HLA-DMA, HLA-DMB, HLA-DOA, HLA-DPA1, HLA-DPB1, HLA-DQA1, HLA-DQA2, HLA-DQB1, HLA-DRA, HLA-DRB1, HLA-DRB5, HNMT, HNRNPA0, HNRNPAB, HNRNPU, HPGDS, HRH1, HSD17B11, HSP90AA1, HSP90AB1, HSPA1A, HSPA1B, HSPA5, HSPA8, HSPA9, HSPB8, HSPD1, HSPH1, HVCN1, ICAM1, ID1, ID3, ID4, IDI1, IDS, IER2, IER3, IER5, IFI16, IFI27L2, IFI30, IFITM3, IFNGR1, IFNGR2, IFRD1, IGBP1, IGF1, IGFBP4, IGFBP5, IGFBP7, IL10, IL1A, IL1B, IL1RN, IL4R, IL6R, INSIG1, INTS6, IPMK, IQGAP2, IRAK2, IRF1, IRF2, IRF5, IRGQ, IRS2, ITGA5, ITGA8, ITGAX, ITGB2, ITPRIP, IVNS1ABP, JAML, JDP2, JMJD1C, JMY, JOSD1, JUNB, JUND, KBTBD8, KCNK6, KCNMA1, KCTD12, KCTD20, KDM6B, KIAA0930, KIF1B, KIF20B, KIF5B, KLF10, KLF2, KLF4, KLF6, KMT2E, KPNA4, KRTCAP2, LACC1, LACTB, LAIR1, LAMP1, LAMTOR1, LAMTOR2, LAMTOR4, LCP1, LCP2, LDLR, LGALS2, LGALS3, LGALS9, LHFPL2, LILRB3, LITAF, LMNA, LMO2, LMOD1, LONRF3, LPAR6, LPCAT1, LPCAT2, LPXN, LRRC8C, LRRFIP1, LSM4, LSM7, LSP1, LST1, LTC4S, LUM, LY6E, LYL1, LYVE1, LYZ, MACROH2A1, MAF, MAFF, MAFG, MAFK, MALT1, MAMDC2, MAN1A1, MAP1B, MAP1LC3B, MAP2K3, MAP3K1, MAP3K8, MAPK1IP1L, MAPK6, MAPKAPK2, MAPRE1, MAPRE2, MARCKS, MARCKSL1, MAT2A, MB21D2, MBP, MCAM, MCL1, MCRIP1, MDM4, MECP2, MED29, MERTK, METRNL, MGP, MGST2, MIDEAS, MIDN, MIS18BP1, MLF1, MMP2, MNDA, MPPE1, MRPL34, MRPL51, MRPS34, MS4A6A, MS4A7, MT-ATP6, MT-ATP8, MT-CO3, MT-CYB, MT-ND1, MT-ND2, MT-ND3, MTMR6, MXD1, MXD4, MYADM, MYC, MYDGF, MYH11, MYL12B, MYL6, MYL9, MYLIP, MYLK, MYO1F, MYO5A, MZT2B, NAA20, NAA38, NACA, NAGK, NAMPT, NASP, NCF1, NCF4, NCKAP1L, NDEL1, NDUFA1, NDUFA11, NDUFA13, NDUFA3, NDUFB1, NDUFB2, NDUFB7, NDUFC2, NEDD9, NEU1, NEXN, NFATC1, NFE2L2, NFIB, NFIL3, NFKB1, NFKB2, NFKBIA, NFKBID, NFKBIZ, NIBAN1, NICOL1, NISCH, NLRP3, NPC2, NPL, NQO2, NR1D2, NR3C1, NR4A1, NR4A2, NR4A3, NRARP, NRP1, NRP2, NSA2, NSL1, NUDT3, NUFIP2, NUP58, OAZ1, ODC1, OFD1, OGFRL1, OLR1, OSM, OST4, OSTC, OTUD1, OTULINL, OXA1L, P2RX4, P2RY13, P2RY6, PABPC1, PALLD, PAPSS2, PCF11, PCOLCE2, PDE4B, PDGFB, PDIA6, PDLIM3, PDLIM7, PELI1, PEPD, PER1, PER2, PER3, PET100, PFDN5, PFKFB3, PGLS, PHACTR1, PHF20, PHLDA1, PHLDA2, PHLDB1, PI16, PIM3, PIP4P2, PKM, PLA2G15, PLAU, PLAUR, PLCG2, PLD3, PLD4, PLEKHA1, PLEKHG2, PLEKHO1, PLEKHO2, PLIN2, PLN, PLSCR1, PLXDC1, PMEPA1, PNP, PNPLA8, PNRC1, PNRC2, POLR1F, POLR2G, PPARD, PPDPF, PPIF, PPP1CA, PPP1CB, PPP1R10, PPP1R12B, PPP1R14A, PPP1R15A, PPP1R15B, PPP1R18, PPP3R1, PPP4R3A, PRDM1, PRDM8, PRMT9, PRNP, PRXL2C, PSAP, PSMB8, PSME1, PTGDS, PTGER2, PTGS2, PTPN1, PTPN6, PURB, PXDC1, PYCARD, RAB11FIP1, RAB13, RAB20, RAB21, RAB31, RAB32, RAB7B, RAC1, RAC2, RACK1, RALGDS, RAMP1, RANBP2, RARA, RARRES1, RASGEF1B, RASSF2, RASSF4, RASSF5, RB1, RBBP8, RBIS, RBM14, RBM39, RBM47, RBM8A, RC3H1, RCAN1, RCAN2, RCSD1, REL, RESF1, RETN, REV3L, RFX2, RGCC, RGS10, RGS18, RGS19, RGS2, RGS5, RHBDF2, RHOB, RHOC, RHOG, RHOU, RILPL2, RIT1, RLIM, RNASE6, RNF130, RNF135, RNF149, RNF19B, RP2, RPL10, RPL10A, RPL11, RPL12, RPL14, RPL15, RPL17, RPL18, RPL18A, RPL19, RPL22, RPL24, RPL26, RPL27, RPL28, RPL29, RPL30, RPL32, RPL34, RPL35, RPL35A, RPL36, RPL36A, RPL36AL, RPL37, RPL37A, RPL38, RPL39, RPL41, RPL7A, RPLP1, RPLP2, RPS10, RPS12, RPS14, RPS15, RPS15A, RPS18, RPS19, RPS2, RPS20, RPS21, RPS23, RPS24, RPS25, RPS26, RPS27, RPS27A, RPS28, RPS29, RPS3A, RPS4X, RPS4Y1, RPS6, RPS7, RPS9, RPSA, RRAD, RRP12, RTN4, RUNX3, RYBP, S100A4, S100A6, S100A9, SAMHD1, SAMSN1, SAT1, SAV1, SBDS, SCAMP2, SCML1, SCN1B, SCO2, SCPEP1, SDC2, SDC3, SDE2, SDF2L1, SEC11A, SEC24D, SELENOH, SELENOK, SELENOM, SEMA4A, SEMA6B, SERF2, SERINC5, SERPINB1, SERPINB8, SERPINB9, SERPINE1, SERTAD1, SESN1, SET, SF3B5, SF3B6, SFPQ, SFRP2, SGK1, SGMS1, SGMS2, SH2B3, SH3BGRL3, SH3BP5, SHPRH, SIAH2, SIGLEC1, SIK3, SIPA1, SIPA1L1, SIRAL2, SIRT1, SKI, SKIL, SLAMF8, SLC19A2, SLC25A19, SLC25A33, SLC25A4, SLC25A44, SLC2A3, SLC31A2, SLC38A2, SLC3A2, SLC40A1, SLC7A5, SMAP2, SMIM26, SMTN, SNAP23, SNAPC1, SNCG, SNN, SNU13, SNX18, SNX3, SNX5, SNX6, SNX9, SOCS3, SOD2, SORBS1, SORBS2, SORBS3, SOX4, SP100, SPAG9, SPARCL1, SPART, SPCS1, SPG21, SPHK1, SPINT2, SPRY2, SPTY2D1, SQSTM1, SRA1, SRGN, SRRM2, SRSF2, SRSF3, SRSF7, SSR2, STAB1, STARD8, STAT3, STK40, STX11, STX4, STX7, SULT1A1, SUMO2, SUMO3, SYAP1, SYF2, SYK, SYNM, SYNPO2, TACC1, TAF13, TAGAP, TAGLN, TAGLN2, TALDO1, TAMALIN, TANK, TAX1BP3, TCOF1, TENT5A, TET2, TFRC, TGFB1I1, TGFBI, TGIF1, THAP2, THBD, THBS1, THEMIS2, TIMM13, TIPARP, TIPE2, TKT, TLNRD1, TLR1, TLR4, TM4SF1, TMA7, TMBIM4, TMED9, TMEM160, TMEM258, TMSB10, TMSB4X, TMT1A, TNF, TNFAIP3, TNFAIP8, TNFRSF10B, TNFRSF12A, TNFRSF1B, TNFSF10, TNFSF13B, TNRC6B, TNS1, TOB2, TOMM7, TOP1, TP53I11, TP53INP2, TPI1, TPM1, TPM2, TPM3, TPM4, TREM1, TRIB1, TRMT1, TSC22D1, TSC22D2, TSC22D3, TSPAN33, TSPO, TSPYL2, TTN, TUBA1A, TUBA1B, TUBA1C, TUBB, TUBB2A, TUBB4B, TUBB6, TWF2, TXN, TXN2, TXNIP, TYROBP, U2AF1, UBA52, UBC, UBE2D1, UBE2D3, UBE2L6, UBE2S, UBL5, UBXN1, UCP2, UQCC3, UQCR11, UQCRB, USP12, USP36, USP37, USP53, VAMP5, VAMP8, VAPA, VCPIP1, VEGFA, VEGFB, VIM, VMO1, VMP1, VPS28, VPS37B, VSIG4, VWF, WASHC4, WDR11, WDR45B, WDR83OS, WFDC2, WTAP, WWP1, XBP1, YBX3, YPEL2, YPEL3, YTHDF3, YWHAG, YWHAH, YWHAQ, YWHAZ, ZBTB1, ZBTB21, ZC3H12A, ZC3H12C, ZFAND5, ZFP36, ZFP36L1, ZFP91, ZFYVE16, ZMIZ1, ZNF267, ZNF331, ZNF524, ZNF652

Column: 41467_2022_31950_MOESM7_ESM.xlsx-MAC_non-DM_DEGs-Unnamed_0
Caption: Supplementary Dataset 4
Genes (634): A2M, AAK1, ABCA6, ABHD12, ACP5, ACSL3, ACTA2, ACTG1, ACTG2, ADAM17, ADAM28, ADAMTS1, ADAP2, ADAR, ADGRE5, ADIRF, ADORA3, AFF3, AGFG1, AGPAT2, AHNAK, AHR, AIF1, AKAP13, AKAP9, ALCAM, ALOX5AP, ANKRD11, ANXA2, ANXA5, AOAH, AP1B1, AP2A2, AP2S1, APEX1, APOC1, APOD, APOE, ARHGAP25, ARID4A, ARID5B, ARL14EP, ARPC1B, ARPC3, ARRB2, ARRDC2, ATP5F1E, ATP6V1F, AXL, B4GALT1, BCAM, BEX3, BRD2, BRI3, BRK1, BST2, BTG2, C11orf96, C1QA, C1QB, C1QC, C3, C5AR1, CALCOCO2, CALD1, CALHM6, CAPG, CASK, CASS4, CAV1, CAV2, CAVIN3, CCDC146, CCDC3, CCL13, CCL2, CCL3, CCL4, CCL4L2, CCL8, CCN1, CCN2, CCND1, CD14, CD151, CD163, CD1C, CD36, CD59, CD81, CD83, CD9, CDC42EP3, CDK11A, CDK6, CDKN1B, CEBPA, CEBPB, CEBPD, CELF2, CFD, CFH, CILP, CITED2, CKB, CKLF, CLEC10A, CLEC4E, CLU, CMKLR1, CNN1, COL18A1, COL1A1, COL6A2, COL6A3, COLEC12, COMP, COPE, CORO1A, COTL1, CPE, CPM, CPT1A, CREB1, CREM, CRIP2, CRYAB, CSNK1A1, CSRP1, CSRP2, CST3, CSTB, CTSC, CTSH, CTTNBP2NL, CX3CR1, CXCL12, CXCL2, CXCL3, CXCL8, CYSLTR2, DAAM1, DBI, DCN, DDIT3, DDIT4, DDX39B, DES, DNAJB6, DNTTIP2, DOK2, DST, DSTN, DUSP1, DUSP23, DYNLL1, EBI3, ECRG4, EFHD2, EGFL7, EGR1, EIF2AK2, EIF4E, ELF1, ELF2, ELL2, EMILIN2, EMP3, ENO1, EPC1, EPM2AIP1, ERLEC1, ETS2, F13A1, FABP5, FADS1, FAM107A, FAM120A, FBLN1, FCER1A, FCGBP, FCGR2B, FCGR3A, FERMT3, FGD2, FGD6, FHL1, FILIP1L, FKBP5, FLNA, FNBP1, FOS, FOSB, FOXO3, FOXP1, FRMD4A, FRZB, FTL, FUS, FXYD1, GABPB1, GADD45B, GALM, GAS6, GATD3, GCC2, GFRA2, GIMAP7, GIMAP8, GMFG, GNAI3, GOLGB1, GPATCH2, GPATCH2L, GPNMB, GPR155, GPRC5C, GPSM3, GSN, GTF3A, GTPBP4, GUCY1A1, H2AX, H2AZ1, H3-3A, HACD3, HBA2, HBB, HBEGF, HCST, HERC5, HERPUD1, HES4, HEXA, HEXIM1, HHEX, HLA-A, HLA-B, HLA-DMA, HLA-DOA, HLA-DQA2, HLA-DQB1, HLA-DRA, HLA-DRB1, HNRNPUL1, HOOK3, HSPB1, HSPB6, HSPE1, HYAL2, ID2, IER2, IER3, IER5L, IFI27, IFI30, IFI44L, IFI6, IFIH1, IFIT1, IFIT2, IFIT3, IFITM2, IFITM3, IGFBP5, IGFBP6, IGFBP7, IL2RA, INKA2, INTS6, IPMK, IRAK3, IRF9, ISG15, ITGA8, ITGAM, ITGAX, ITM2A, ITM2C, ITPA, ITSN1, JAML, JDP2, JMJD1C, JUN, JUNB, KCNAB1, KCTD12, KIAA0930, KIF1B, KLF4, KLF6, KLF7, KLF9, KMT2A, KMT2E, LAIR1, LAPTM4A, LCP1, LDLR, LGALS1, LGALS3, LGALS3BP, LILRB1, LILRB4, LMO2, LMOD1, LONRF1, LPP, LSP1, LST1, LTC4S, LUM, LY6E, LY86, LYVE1, LYZ, MANF, MAP1B, MAPK1IP1L, MCAM, MCL1, MCRIP1, MDK, MDM2, MECP2, MED28, MFGE8, MFSD1, MGP, MIDN, MKNK1, MPC1, MPHOSPH8, MR1, MRC1, MRPL54, MS4A4A, MS4A7, MSN, MT-ATP6, MT-CO1, MT-CO2, MT-CO3, MT-CYB, MT-ND1, MT-ND2, MT-ND3, MT-ND4, MT-ND4L, MT-ND5, MT1E, MT1M, MT1X, MT2A, MX1, MX2, MYADM, MYH11, MYH9, MYL9, MYLK, MYOC, N4BP2L2, NBL1, NCF2, NCF4, NDRG2, NDUFB2, NEXN, NFIL3, NFKBIZ, NHERF2, NISCH, NKTR, NLN, NLRP3, NOTCH2, NR2F2, NR3C1, NR4A1, NR4A2, NUDT16, OAZ1, OSBPL8, OTUD1, P2RY13, P4HA1, PALLD, PAPSS1, PARP14, PARP9, PARVB, PCBP1, PCBP2, PCM1, PCMTD1, PDE5A, PDGFB, PDK4, PELI1, PER1, PFKFB3, PFN1, PHACTR1, PHF20, PHF5A, PHIP, PIK3IP1, PIK3R1, PKIB, PKN2, PLA2G2A, PLAC9, PLAU, PLEC, PLEKHO2, PLIN2, PLK2, PLN, PLPP3, PLTP, PLXDC1, PMAIP1, PMP22, PNRC2, POGZ, POLR2A, POLR2J3, PPDPF, PPP1CA, PPP1R12B, PPP1R14A, PPP1R15A, PRMT2, PRPF38B, PRRC2C, PSAP, PSME1, PSME2, PTGDS, PTN, PTPN6, PURA, PYCARD, RAB32, RABGAP1L, RAMP2, RARRES1, RASD1, RASSF4, RBM3, RBM39, RBM47, RBPJ, RCAN2, REL, RERE, RERGL, RETN, RGCC, RGS1, RGS10, RGS2, RGS5, RHBDF2, RHOB, RHOG, RIGI, RILPL2, RIT1, RNASE1, RNF144B, RNF169, RNF213, RNH1, RNMT, RNPC3, ROCK1, RPL26, RPL27A, RPL31, RPL7L1, RPS26, RPS6KA3, RRAS, RSAD2, RSF1, RSRP1, S100A10, S100A11, S100A4, S100A6, S100A9, SAMD9L, SAP30, SASH1, SAT1, SBDS, SCN9A, SDF2L1, SEC62, SELENOM, SELENOP, SELENOW, SERPINA1, SERPINB9, SERPINF1, SERPING1, SESN1, SFMBT2, SGMS1, SH3BGRL3, SH3BP5, SIAH2, SKIL, SKP1, SLA, SLC16A3, SLC1A3, SLC25A3, SLC31A2, SLC38A2, SLPI, SMAP2, SMTN, SNCG, SNW1, SNX13, SOD3, SON, SORBS2, SPAG9, SPARCL1, SPATS2L, SPI1, SPOP, SPTLC2, SRGAP2, SRGAP2B, SRGN, SRSF10, SRSF2, SRSF5, SRSF7, STAB1, STIM2, STOM, STX11, STX4, SUCNR1, SUSD6, SYAP1, SYMPK, SYNM, TAF1D, TAGLN, TAMALIN, TAOK3, TCF7L2, TCN2, TCOF1, TFAM, TGFBI, THBD, THEMIS2, THRA, THUMPD1, TIMP3, TIPARP, TLR5, TMEM134, TMEM37, TMSB10, TMSB4X, TNFAIP3, TNFRSF11A, TNS3, TOB2, TPM1, TPM2, TRADD, TRIB1, TRIM22, TRIM56, TRIP11, TRMT10C, TSC22D1, TSC22D3, TSPO, TTYH3, TUBA1A, TUBA1B, TUBB, TUT4, TWF2, TXNIP, UBE2D1, UQCC5, USF1, USP36, USP4, USP53, UTP3, VAMP2, VAMP8, VAPA, VCAM1, VIM, VOPP1, VSIR, WAC, WASF2, WBP1L, WDFY2, WLS, XAF1, YBX1, YME1L1, YWHAH, ZBTB16, ZFHX3, ZFP36L1, ZFYVE21, ZKSCAN1, ZMAT1, ZNF207, ZNF217, ZNF24, ZNF281, ZNF37A, ZNF397, ZNF562, ZNF621

Column: 41467_2022_31950_MOESM7_ESM.xlsx-PC_DMED_DEGs-Unnamed_0
Caption: Supplementary Dataset 4
Genes (515): ABCC9, ACTA2, ACTB, ACTG2, ACTN1, ADAMTS1, ADAMTS4, ADAMTS9, ADGRF5, ADRA2C, AGT, AK3, AKAP12, AKR1C2, ALKAL2, AMD1, ANGPTL4, ANKRD36C, ANXA2, ANXA4, AOC3, APOD, APOE, APOLD1, ARF1, ARFGAP3, ARID5B, ARL5B, ATF3, ATF4, ATP1A1, ATP1A2, ATP1B3, ATP5MJ, B4GALT1, BATF3, BCL2, BCL3, BCL6, BEX4, BGN, BHLHE40, BRD2, BTG1, BTG2, BZW1, C11orf96, C1QTNF1, C3orf70, C7, CA3, CALM1, CAMK2N1, CAPRIN1, CAV2, CAVIN3, CCDC3, CCDC71L, CCDC85B, CCL19, CCL2, CCL21, CCL26, CCL8, CCN1, CCN2, CCND1, CCND2, CCNG1, CCNL1, CCT8, CD59, CDC37L1, CDKN1A, CDKN1C, CEBPB, CEBPD, CFH, CH25H, CHD1, CITED2, CLIC4, CLSTN2, CLU, CNN1, CNPY2, CNR1, COL14A1, COL18A1, COL1A1, COLEC11, COMMD6, COX7A2L, COXFA4, CPED1, CPM, CREG1, CREM, CRIM1, CRIP1, CRISPLD2, CRYAB, CSGALNACT1, CSNK1D, CSRNP1, CST3, CSTB, CTSC, CTSK, CXXC5, CYBA, CYCS, CZIB, DDIT4, DDX21, DDX3X, DDX5, DECR1, DEPP1, DES, DHRS3, DLX5, DLX6, DNAJA1, DNAJB1, DNAJB4, DPT, DPY19L2, DSTN, DYNLL1, ECRG4, EDNRA, EDNRB, EEF1B2, EEF1D, EFNA1, EGR1, EGR3, EIF1, EIF4A1, EIF4E3, EIF4G2, ELL2, ELOC, EMP1, EMP3, EPAS1, ERAP2, ERF, ETS2, F8, FABP4, FABP5, FAM120AOS, FAM13A, FAM153A, FBLN1, FGF7, FHL1, FILIP1, FILIP1L, FLNA, FMO2, FNBP4, FNDC3B, FOS, FOSB, FOSL2, FOXO3, FOXS1, FST, GADD45A, GADD45B, GADD45G, GEM, GGT5, GJA4, GNB4, GPM6B, GPX3, GPX4, GSC, GSN, GTF2B, H2AX, H2AZ1, H3-3A, H3-3B, HBA2, HBB, HES1, HES4, HIC1, HIF1A, HIGD1B, HIPK3, HLA-A, HLA-E, HNRNPA0, HNRNPA1, HNRNPAB, HSP90AA1, HSPA1A, HSPA1B, HSPA8, HSPB1, HSPB2, HSPB6, HSPD1, HSPE1, ID1, ID2, ID3, ID4, IER2, IER3, IER5L, IFI27L2, IFITM1, IFRD1, IGF1, IGFBP2, IGFBP3, IGFBP4, IGFBP5, IGFBP7, IL32, IL6, INPP4B, INTS6, IRF1, IRX2, ISL1, ITGB1, ITPR1, JAG1, JUN, JUNB, JUND, KANSL1, KCNMB1, KDM6B, KIF5B, KIF5C, KLF10, KLF2, KLF4, KLF5, KLF9, KPNA4, KRAS, KRTCAP2, LDHA, LGI4, LIFR, LMNA, LMO3, LRRFIP1, LSP1, LTBP1, LUM, MAFF, MAFG, MAP1B, MAP1LC3B, MARCKSL1, MAT2A, MCAM, MCL1, MDK, MGAT1, MGP, MICOS10, MIDN, MIF, MRGPRF, MSX1, MT-ATP6, MT-CO3, MT-CYB, MT-ND1, MT-ND2, MT-ND3, MT-ND4, MT-ND4L, MT-ND5, MT1A, MT1E, MT1M, MT1X, MT2A, MTHFD2, MTPN, MXRA7, MYADM, MYC, MYH11, MYL9, MYLK, NACA, NAMPT, NCOA7, NDUFA13, NDUFB1, NET1, NEXN, NFE2L2, NFIC, NFIL3, NFIX, NFKBIA, NFKBIZ, NGF, NHERF2, NIBAN1, NME4, NNMT, NOP53, NPNT, NR2F2, NR4A1, NR4A2, NR4A3, NTRK3, NXN, OAT, ODC1, OLFML3, OSMR, OSR1, PALLD, PBX1, PCOLCE, PDE1C, PDE4B, PDE8B, PDGFRB, PDGFRL, PDK4, PDLIM1, PDLIM2, PDLIM3, PDLIM5, PER1, PER2, PER3, PET100, PFDN5, PFN1, PGP, PHLDA1, PHLDB1, PI15, PICALM, PLA2G5, PLCG2, PLEKHH2, PLN, PLPP3, PLXDC1, PLXND1, PNRC1, PNRC2, PODN, POLR2G, PPDPFL, PPP1R10, PPP1R12A, PPP1R12B, PPP1R14A, PPP1R15A, PPP1R15B, PSAP, PTGDS, PTK2, PTMA, PTP4A3, RAB13, RASD1, RASL11A, RBIS, RBM8A, RBMS1, REM1, RERGL, RGCC, RGS10, RGS16, RGS3, RHEB, RHOB, RHOQ, RND3, ROCK1, RPL11, RPL13A, RPL22, RPL22L1, RPL23, RPL26, RPL31, RPL32, RPL34, RPL35A, RPL36, RPL36A, RPL36AL, RPL37, RPL37A, RPL38, RPL39, RPL41, RPS10, RPS12, RPS13, RPS15A, RPS17, RPS20, RPS21, RPS23, RPS24, RPS26, RPS27, RPS27A, RPS28, RPS3A, RPS4X, RPS4Y1, RPS9, RRAD, S100A10, S100A13, S100A4, S100A6, SAT1, SBDS, SEC11A, SEMA4A, SERPINF1, SERTAD1, SH3BP5, SHPRH, SIRAL2, SLC25A25, SLC25A4, SLC2A3, SLC38A2, SLC39A14, SLC40A1, SLCO1C1, SLIT3, SMOC1, SMTN, SNRNP70, SOCS1, SOCS3, SOD2, SOD3, SORBS2, SPARC, SPARCL1, SPPL2A, SRGN, SRRM1, SSR3, STAT3, STEAP4, STOM, STX7, SULF2, SVIL, SYNPO2, TBX2, TCEAL3, TCEAL4, TCEAL9, TCIM, THBS1, TIMP1, TIMP3, TIPARP, TLE4, TLN1, TM4SF1, TMEM176A, TMEM256, TNS2, TOB1, TOMM7, TOPORS, TPD52L1, TPM1, TPM2, TTYH1, TUBA1A, TUBB, TUBB2A, TUBB4B, UBC, UBE2H, UBE2S, UCHL1, UGCG, UQCRB, WASL, YBX3, YWHAG, ZC3HAV1, ZDHHC14, ZEB2, ZFAND5, ZFHX3, ZFP14, ZFP36, ZNF331
